Paper: PMC10680233
Gene lists read by software from the paper's tables and supplementary files (Rummagene). Names were converted to human gene symbols, whatever the organism studied; row order is not kept.

Column: 12943_2023_Article_1885.nxml--CAR_target
Caption: therapy for lymphoid tumors, the administration of CAR-NK cells achieved a response rate of **7**  Ongoing or completed clinical trials of CAR-NK therapiesCD19CD70CD19/CD70Claudin6PD-L1NKG2DCD33DLL3NKG2D ligandsBCMAHER2
Genes (8): CD19, CD274, CD33, CD70, DLL3, ERBB2, KLRK1, TNFRSF17
